Paper: PMC7131892 (part 92 of 222)
Gene lists read by software from the paper's tables and supplementary files (Rummagene). Names were converted to human gene symbols, whatever the organism studied; row order is not kept.

Column: NIHMS1554664-supplement-Sup_DataSet_4.xlsx-GO_BD_FB-Unnamed_52
Genes (126): AKAP1, AKT1, AMPH, ATP6V1G3, BBS7, CADM3, CAV3, CCDC93, CCL8, CCNE2, CCR6, CD47, CELF4, CHMP3, CINP, CLCN7, CLN3, CNTF, COX5A, COXFA4, CRY2, DNER, DPEP3, DPPA4, EDN1, EEF2, EGR1, EGR3, EHF, EIF3D, ELL, EXOSC8, FBXO31, FEV, FGA, FLNB, FSCN2, FXYD5, GAP43, GART, GATAD2A, GJA1, GLI1, GNA13, GPD1, GRIN1, GRIN2B, GRIN2C, H2BC26, HASPIN, HDAC1, HERC2, HMGCR, HSPA8, IHH, INPP4B, ITGB3, JPH3, KARS1, KCNK13, KDM4C, KIF4B, KMT2A, LATS2, LDB1, LRRC52, LYN, MACF1, MAP1S, MARK2, MLIP, MRPL2, MTMR3, MYO15A, NAT10, NIPSNAP1, NR4A3, OAS1, OGN, OPTN, OR9Q2, PCK1, PELI1, PRPF39, PTMA, RAB38, RAB8B, RBPMS, RELA, RET, RHOBTB3, RIOK3, RPA3, RSAD2, S100A14, SBDS, SCP2D1, SDC4, SELENOS, SESN1, SF3A2, SFRP2, SGK3, SHMT1, SIK1, SLC2A11, SMAD7, SOX9, SPIN1, STARD3, STAU1, SUGP1, TARBP2, TBC1D15, TBCCD1, TIMP3, TMF1, TSC2, TWIST1, TXNRD1, UBASH3B, UQCRQ, VRK1, ZBTB1, ZBTB7B, ZNF423

Column: NIHMS1554664-supplement-Sup_DataSet_4.xlsx-GO_BD_FB-Unnamed_53
Genes (121): ACSL1, ALDH1A2, ANO3, ARHGAP9, ARSA, ASF1A, ATF4, AUH, AXL, BIRC6, BNIP2, BUD31, CAMK1D, CBS, CCL1, CCNK, CDK13, CEACAM1, CHEK1, CHRNA3, CIB1, CISD1, COG5, CRMP1, CTSS, CXCL17, DEFB1, EFNA3, FEN1, FGB, FOLR1, GAB1, GABRB1, GINS1, GLDC, GNMT, GRK4, H4C16, HARS2, HBP1, HNRNPA1, HORMAD2, IFT172, IL4, IRF4, JPH3, KLC1, LAPTM4B, LDB1, LHX3, MACF1, MAP1B, MPHOSPH10, MYH7, MYMK, MYO18A, MYOG, NDFIP2, NDUFS3, NEBL, NR4A2, NUDC, NWD1, OBSL1, OCA2, OR5W2, PACRG, PDLIM5, POLD2, PPP4R1, PRDM14, PRKCD, PRRT2, PTGIS, PTK2B, RASGRP1, RBM46, RFWD3, RGCC, RPS19, RYR1, SAR1B, SDHAF2, SETX, SHANK1, SHH, SHROOM3, SHTN1, SIRPA, SLA2, SLC18A3, SLC25A17, SLC8A2, SMC3, SMTNL1, SOCS2, SORT1, SPG7, SQSTM1, STAMBP, STUB1, STX4, SYNE1, SYT11, TARDBP, TCF7L2, TGFBR2, TH, TLR9, TNRC6B, TRIM62, TUBA4A, TUFM, UBASH3B, UBQLN1, USB1, VAMP4, VPS4A, ZBTB1, ZC3H13, ZNF622

Column: NIHMS1554664-supplement-Sup_DataSet_4.xlsx-GO_BD_FB-Unnamed_54
Genes (118): ACOXL, ACSL3, ACTR2, AHCTF1, APOA2, ARG2, ATP2B2, BFAR, CACNA1H, CCDC93, CCS, CCT7, CDKN2AIP, CDKN2D, CERK, CFHR4, CHRNG, CNTN2, CNTN4, COPZ1, CPOX, CREB1, CST3, EIF2AK4, EIF5, EPHB4, ESRP2, EXOSC3, EXOSC9, F10, FGF1, FRS2, GATA3, GCM1, GLI3, GOLGA3, GOT2, GRIA1, GRIK3, HAAO, HAVCR2, HMGB1, HNF1A, INO80, INO80E, KATNAL1, KDR, KLC1, LEF1, MED21, MUL1, MYH7B, MYLK3, MYO18A, MYO1C, NACA, NCOA3, NDE1, NDNF, NDUFS3, NDUFS5, NFKB1, NME5, NOP53, NOTCH1, NPPB, NR5A2, NRGN, NSMCE2, NT5C, OR5K4, OXTR, PCCB, PCK1, PDGFB, PID1, PITPNM1, PKM, PLD4, POC1A, PREX1, PRKCD, PRKD1, PSMC2, PTPN22, PTPRN2, PYDC2, RAB26, RAD51C, RBM28, RMDN2, RNF212, RNF8, ROR2, SF3B3, SFRP1, SLC19A1, SMARCA4, SNRPA1, SNX16, SPG11, SRMS, STK3, STK4, STN1, STX12, STX16, STXBP4, SVIP, SYT4, TH, THBS3, TRADD, TRPM7, TTBK2, TWIST1, UNCX, VAMP2

Column: NIHMS1554664-supplement-Sup_DataSet_4.xlsx-GO_BD_FB-Unnamed_55
Genes (119): AACS, AGAP3, AGO2, AGT, AJUBA, AKAP9, ALK, ALMS1, AP1G1, APOE, ARHGAP40, ATP1A4, ATP2A2, C1QTNF3, CACNA1D, CARF, CD36, CDK10, CDK5, CLASP1, CLEC4C, CNTFR, CRY2, CTSG, DGUOK, DRC9, ELSPBP1, ERVW-1, ESCO2, EZR, FABP1, FABP5, FGF6, FOXA2, GFRA3, GHRL, GRIA1, GRIN3A, GRM2, GSDMD, H2BC18, HES5, HIF3A, HTR4, IL17A, INO80, IRAG2, ITGA6, KEL, KLF4, KNSTRN, KPNB1, LGI1, LHPP, LSM5, LSM6, LYN, MAP3K3, MBP, MCMDC2, MIMS2, MNS1, MST1, MYOCD, NKX6-2, NLGN1, NOAZFP, NODAL, OR8A1, P2RX4, PAM16, PARD6A, PDCD5, PDE1B, PENK, PLEKHA7, POLI, PPP2R2B, PRELID1, PRKAR1A, PRKCA, PRKCB, PRKD2, PROX1, PROZ, PRPF31, PRPF40A, PTK6, RAB35, RAPGEF3, RARA, RHOA, RNF111, RNF34, SCAP, SHMT2, SLC28A1, SLCO2B1, SNRNP70, SOX4, SPG7, SPRY2, SRF, TBC1D20, TCP10L, TFAP4, TGM3, TSKS, TUT4, TYMS, TYSND1, UBE2W, UQCC1, USP10, VPS18, VPS33A, WNK2, ZFYVE21, ZNF219

Column: NIHMS1554664-supplement-Sup_DataSet_4.xlsx-GO_BD_FB-Unnamed_56
Genes (113): ANKRD27, ATP13A2, ATP2B2, ATP6V0D1, BBS4, BBS7, BMAL1, BNIP3, C14orf39, C5AR2, CACNB2, CALM1, CD248, CD53, CDH15, CDKN2D, CEP104, CFAP263, CHMP1A, CNOT1, CPT2, CRIPTO, CTNNB1, DBH, DCPS, DLGAP5, DNAH1, DUSP2, DYRK2, EGR2, EIF3B, EPHA7, ERVFRD-1, ETV6, EZR, FABP7, FASTKD3, FBXO5, FIG4, GHR, GPX1, GREM1, GRIN2B, GRM7, HAO1, HBEGF, HP1BP3, HSPE1, INSR, KAT5, KCNC1, KIF1C, KIF4B, LDHC, LRIF1, LRRK2, MACF1, MACROH2A1, MAP2K2, MAP3K7, MSTO1, MTG2, MTHFR, MYLK2, NCAM1, NCAPG, NDEL1, NETO1, NIBAN2, NPM2, NRAS, NUP205, NUSAP1, OPRK1, OR5T1, OR8D1, PGM1, PIN1, PPARG, PPP2R3C, PSMC3, PYGL, RAB37, RBBP8, RHEB, RNASEL, ROCK1, SEC13, SF3A2, SGTA, SKI, SLC30A4, SMN2, SNX17, SORBS1, TENM4, TEPSIN, TGFB1, TRAF2, TRIAP1, TRIM32, TTPA, TUBE1, TULP2, UBE2I, UBQLN1, UBXN2B, UQCRH, VAMP8, WNT10B, ZMIZ1, ZNF219, ZPR1

Column: NIHMS1554664-supplement-Sup_DataSet_4.xlsx-GO_BD_FB-Unnamed_57
Genes (113): ACADL, ACOT8, ACOX1, ACTR2, AGRP, AKAP9, APOE, ARHGAP22, ARPP19, ATP11A, BCL6, BNIP3, BOC, BOK, CACNA1D, CACNG2, CACTIN, CALM3, CAPN2, CASC3, CCNB2, CDC20, CDC25C, CEACAM5, CIART, CNOT1, CNTN5, COPB1, DHX40, DNAJA3, DSCC1, EEF1A2, EPB41L2, ERBB4, FABP5, FBXO31, FGF1, FKBP8, FLT3, FMC1-LUC7L2, GABRB3, GNG13, GNGT1, GSTM4, GTF2H1, H2AJ, HAVCR2, HCK, HOOK1, IGF2, KCNC2, KLHL41, KMT5B, KREMEN2, LRRD1, MAP1S, MEIOC, MGAM, MRPL37, MTUS1, MYO3A, NECTIN2, NLN, NOP53, NPPA, NR2E1, OR5AC2, OXCT1, PATL1, PCSK4, PRKRA, PTK2, PTPRB, PYCARD, RAB2A, RAB8A, RELA, REST, RGS8, RHOT1, RND1, SEC22A, SEC24A, SERPINF1, SETX, SKP1, SLC12A5, SLC26A8, SLC2A8, SLC8A1, SMAD3, SNAPIN, SOX9, SPPL3, SPRED2, SRPK1, STRA6, STXBP6, TANK, TAT, TBC1D2, TBX6, TCF12, TCHP, TGFB1, TP53RK, TRIM72, UBE4B, USP15, VDAC1, VPS4B, VTI1B, WDR62

Column: NIHMS1554664-supplement-Sup_DataSet_4.xlsx-GO_BD_FB-Unnamed_58
Genes (108): ABAT, ABL1, ADGRB1, AFDN, AKAP6, ANO6, ATF4, ATP5PB, ATP8A1, ATP8B3, B4GALNT1, BANP, BCL2L2, BRMS1, CACNG2, CAV2, CCL25, CD36, CDH2, CDK5RAP1, CELF3, CHRNB2, CLEC5A, COG7, COX8A, CTNNB1, DAB2IP, DAG1, DDX5, DLG1, DNAJB2, DUSP19, EIF3A, ELF3, EPHB3, FABP1, FGF9, FOXP1, GCHFR, GNG11, GRIN3A, GRM5, GSK3A, GSTP1, GTF2H3, HDAC5, HDLBP, HNRNPR, HSP90AB1, HTR3A, HYAL1, ITGB1, KCNAB2, KCNJ6, KEAP1, KIF1C, KLF4, LDLRAP1, LMBRD1, LRPPRC, LYPD1, LYST, MAP1LC3B, MAP1S, METTL8, MORC3, MTMR2, MYC, NBN, NDUFS3, NEK2, NFIC, NQO1, NR4A1, NUP98, OR14A16, PAX8, PGC, PIKFYVE, PIN1, PLA2G1B, PLEKHA4, POLR2G, PPP2R1A, PRKAA1, RAB3D, RBP4, RIPK2, RPGRIP1L, SCAP, SERPINA12, SERPINA4, SESN2, SIPA1L3, SLC5A2, SRF, STK24, STK39, STX19, SYCP2, TACR1, TARDBP, TBC1D15, TFF1, TTK, TUBGCP2, VPS4A, ZEB2

Column: NIHMS1554664-supplement-Sup_DataSet_4.xlsx-GO_BD_FB-Unnamed_59
Genes (104): ABLIM1, ADAP1, ADPRS, ADRB2, AJUBA, AKIRIN2, AKT1, ANKLE1, ATXN1, AXIN2, BBS7, BDH2, BPGM, CALM1, CASTOR1, CAV1, CCP110, CD207, CELF4, CENPA, CENPF, CHRM1, CLIP1, COPG2, COX5A, DCLK2, DHCR24, DRC4, ENDOU, ENHO, EOMES, FABP6, FBP2, FGF2, FLT1, GAS6, GATA2, GFRA1, GLYR1, GNAO1, GNGT1, GPCPD1, GSDME, H2AC21, IKBKB, IL12RB1, IL1A, KXD1, LAMA5, LLGL1, LONP2, LRMDA, LRP5, LRRK2, LSM3, LUC7L3, MAIP1, MAP1B, MCM4, MGST2, MIF, MLH1, MMP24, MTSS2, MTTP, NCF2, NCOA3, OR13F1, OR5B17, PCID2, PCNA, PHOSPHO1, PLEKHA3, PLXNA1, POU4F1, PPM1M, PPP1CA, PPP3CA, PRPF31, PTGES3, PTPRE, PYGB, RAB27A, RAB31, RAD1, ROR1, SCRIB, SH3GLB1, SLC30A2, SORT1, SPTBN4, SSBP2, STIM1, STK17B, STX16, SYCP1, SYNE1, TLR4, TOMM40, TRIM25, TSGA10, WNT3A, YAP1, ZMAT3

Column: NIHMS1554664-supplement-Sup_DataSet_4.xlsx-GO_BD_FB-Unnamed_60
Genes (106): ACADM, ACVRL1, ADAP1, ATF2, ATP6V0A4, ATP6V0D1, BAX, CACNB2, CACNB3, CAPN10, CASP9, CAV1, CBX8, CCL20, CD46, CITED2, CNOT1, CNPY3, COL18A1, CTSZ, CYC1, DAG1, DDX6, DHX9, DNAJC3, DRD2, EEF1D, EFTUD2, EGLN3, EPHB4, FABP4, FCGR2B, FOXP1, FYB1, G6PC1, GRB10, GRIN2B, HIP1, HIVEP3, HTR1E, ID4, INPP5K, KLF15, LARS1, LEPR, LIF, LMNA, LRRN4, LSM1, MAP1B, MAPK3, MLYCD, MSGN1, MTOR, MYCBPAP, MYO9B, NLGN1, NRG1, NSG2, NUP107, NUP214, OR5H2, PEX2, PIK3R3, PLCD1, PLK3, PPP2R2D, PRKAG1, PURA, RAB11FIP5, RAD50, RAMP2, RANBP1, RBP4, RBSN, REM1, RFC5, RNASEH2A, RNF212B, RPTOR, RTN4IP1, RYR1, SEC24B, SEC61B, SEZ6L2, SIK2, SLCO1C1, SMARCB1, SMURF2, SNAPIN, SORT1, SPAG5, SQSTM1, STAG1, STX5, SUGP1, SYT4, THY1, TRIM6, TRIP4, USP6, VAMP4, VKORC1L1, VPS33B, WNT10B, WNT3A

Column: NIHMS1554664-supplement-Sup_DataSet_4.xlsx-GO_BD_FB-Unnamed_61
Genes (102): ABAT, ACAA2, ADRB2, AP1S1, APOA1, ARF3, ASCL1, ASH1L, ASS1, ATP6V0E2, BCL2L11, BPI, BUD31, CAMSAP3, CBX4, CCDC181, CCNE1, CHRNB2, CNOT2, CRKL, CSK, CTDNEP1, DECR1, DHX15, DOCK2, DYSF, EHMT1, EPO, ERO1A, FAHD1, FGF23, FGFRL1, FOXP2, FZD7, GAS6, GK5, GLTP, GNAI1, GRIN1, GRM5, HCN3, HDAC2, HMGB1, HOOK1, IGF2R, IL1R2, IL6, IRAG2, IRF4, ITGA4, KNL1, LEP, LGALS1, MAPK3, MED1, MEN1, METTL16, MISP, MMP14, MPP4, MT3, MUC1, NLGN2, NOD1, NR4A2, NSUN4, NUMB, NUP35, OR5B21, OTOA, P2RX4, PDPK1, PEF1, PIF1, PLEKHA8, PPP2CA, PRKCB, PRKCD, PTGES3, PTPRM, RAB43, RALB, RELB, RNF8, SCFD2, SELENOS, SFRP4, SGIP1, SIRT4, SIX2, SLC2A5, SMC6, SMO, SOX17, STK10, SYCE3, SYT11, SYT5, TPTE2, UBE2R2, ZC3H12D, ZNF639

Column: NIHMS1554664-supplement-Sup_DataSet_4.xlsx-GO_BD_FB-Unnamed_62
Genes (104): AP1M1, APOBEC3H, ATXN7, BOK, BPNT2, BRD4, CARD8, CDK6, CDX2, CNOT2, COG2, COX4I2, CPSF6, DARS2, DDX25, DENND5B, DHTKD1, DNAJC3, DRD5, DUSP26, ECI1, EFNA4, EIF2AK4, EIF2S1, EPHA7, ERLIN1, ERP29, FAM20C, FOXP2, GNAO1, GNAQ, GRIK1, GRWD1, GSTM2, HIPK1, IL10, IL1R1, JUP, KCNJ3, KIF2B, KIT, KLF10, LPL, LSM5, MNS1, MYBPC2, MYH10, NBN, NEK6, NODAL, NPC2, NTRK3, OLIG3, OR5D16, PARN, PICK1, PIGZ, PIK3R1, PRIM1, PRKAA1, PRKACG, PRKAG2, PTAFR, PTP4A3, PTTG1IP, RAD21L1, RAD50, RAET1L, RAF1, REEP2, RELA, RGS8, RINT1, RIPK1, ROCK2, RTN4, SAMD4B, SEPTIN5, SFPQ, SLC27A2, SLC4A10, SLPI, SMARCA4, SMC4, SMPD3, SNAP25, SNX8, SPACA1, TBC1D10A, TBC1D5, TGFA, TGFBR1, TMEM106B, TMEM108, TMEM127, TRPV1, TXNRD1, UROS, USP33, VAMP8, ZBTB16, ZFP36, ZFP36L1, ZSCAN10

Column: NIHMS1554664-supplement-Sup_DataSet_4.xlsx-GO_BD_FB-Unnamed_63
Genes (104): ABCA2, ABL2, ACOX2, ASPN, BLM, C1QL1, C1QTNF2, CAPZB, CARM1, CD109, CDH5, CHMP4C, CHRNA5, CLVS1, CNTN2, CPNE1, CPSF6, CTDNEP1, DCDC2, DDB2, DENND1A, DES, DHFR, DHH, DNMT3B, DUSP29, DYNC1LI2, EDC3, EIF3E, ELAVL2, ELOVL2, EP300, EXOSC2, FASTKD2, FN1, FNBP4, GPAM, HOOK1, HSPA8, HTR2B, IFT56, IL36A, IL36R, INPP5K, ISL2, KIF5B, KIT, KMT5A, KRAS, LIG1, LIN28A, LYN, MAF, MAP4K1, MICALL1, MTMR9, MYH9, NETO2, NIPAL1, NOD1, NOS1, NOX4, OLFM4, OR5L2, PLA2G1B, PLD1, PLEKHA1, PPARG, PPP2CA, PRELID3A, PSMC3, PTPN22, RAB14, RAC1, RBSN, RGS8, RHO, RNF6, RSAD2, SCGB3A1, SERPINB13, SLIRP, SMARCC1, SMO, SSBP3, STAG1, STX6, STXBP4, TBC1D13, TDP2, TERB1, TGFBRAP1, TLR2, TMEM108, TOP1, TOPBP1, TPT1, UQCR10, VAPB, VPS4B, WFS1, WNT5A, WRAP53, ZNF593

Column: NIHMS1554664-supplement-Sup_DataSet_4.xlsx-GO_BD_FB-Unnamed_64
Genes (99): ACAT2, ACTR3, ADD1, ADD3, AFTPH, ATP2A2, BCCIP, BMP10, BRCA2, CADM2, CALHM4, CALN1, CEP162, CEP89, CHRNB1, CNOT6, CNTN2, CREB3L1, CREB3L2, CRHBP, CTSG, CUBN, DAAM1, DAB2IP, DHFR, ECH1, EIF4ENIF1, ENG, EQTN, ERCC5, FBXW7, FEV, FOXO3, FTCDNL1, GBF1, GCC2, GNAT2, HAP1, HES5, HOXD9, HSPB1, ICAM1, IL36RN, IMMP2L, IRS1, KDELR2, KMO, LEP, LPIN1, LPXN, MACROH2A1, MAP2, MEI4, MTF2, MTOR, MUC1, MYO18B, MYSM1, NME2, NOP2, NTPCR, OR5K3, OSBPL1A, PACSIN2, PDPK1, PIK3CA, PPP1R1B, PPP1R3D, PPP2R1A, PRKAA1, PRKCB, PRKD2, PRNP, PRPF40B, PSMD7, PTPRT, PUM1, RAB7A, RAF1, RDX, RPS6KC1, SENP2, SETX, SH3PXD2A, SLC2A12, SNAPIN, SNRNP70, SOS1, SPIC, SPRY2, STAU1, SUN3, TBC1D14, TBL1XR1, TMED3, TP53, WNT9A, YWHAH, ZFAND2B

Column: NIHMS1554664-supplement-Sup_DataSet_4.xlsx-GO_BD_FB-Unnamed_65
Genes (98): AKT2, ANKRD53, ARL8B, ARRB2, B2M, BAIAP2, CASC3, CATSPER4, CCNB1, CDK5RAP3, CNIH2, COG3, COPA, COTL1, CPT1C, CSNK1A1, DAB2IP, DERL1, DHFR, DHX34, DIAPH3, DLG4, DLST, DNAJC2, DROSHA, DST, DYNC1LI2, ECSCR, EN1, EPHA4, ETV5, FERMT1, FOXP2, GATA3, GBP3, GPSM2, GRIK1, HCN1, HOXD10, IHH, JAK3, KIF9, LDB1, LMOD3, LYPD5, MAGOHB, MDM2, MED10, MIF, MINDY1, MSH6, MYH9, N4BP3, NDEL1, NDUFA6, NFIA, NFKB1, NFYB, NPC1, NPPA, NVL, OR4E2, OSR1, PAK1, PCM1, PDZK1, PIGT, PNPLA2, PPP2R2A, PRPF40B, PTPN22, RAB11FIP3, RAB5C, RFLNB, RYR3, SATB2, SDS, SH3PXD2A, SLC24A5, SLC31A1, SNW1, SPTBN5, SRSF9, STXBP2, SUN1, SYTL2, TBC1D12, TBC1D20, TCP1, TERB1, TERT, THBS1, TLR4, TXNL1, USP30, USP7, VPS4A, ZFP36L1

Column: NIHMS1554664-supplement-Sup_DataSet_4.xlsx-GO_BD_FB-Unnamed_66
Genes (97): ACTN4, ACVRL1, ALDOB, AP1G1, ATP8B2, B9D1, BBS5, BCL10, BIRC2, CATSPER1, CAV1, CCT6A, CDC14A, CDC20, CDC42EP4, CDK5R1, CENPA, CLTA, CPEB2, CPSF6, CRBN, CRISPLD2, DNMT3A, DNMT3L, DTNA, EOMES, EPHX2, ETFB, ETFDH, EZR, FAM110A, FBXL15, GBP1, GIT1, GSK3A, GSTM2, HOGA1, HOOK1, HYDIN, IGF2R, IL33, JUNB, KATNB1, KCNV1, KNL1, LRRK2, LUC7L3, LY6K, LYRM7, MARS1, MDM2, MDN1, MED6, MMD, MRPS14, MYOD1, NANOS3, NEUROD1, NPPA, OR10H3, OR5H6, OXT, PFN1, PNPLA1, PPP1R3E, PREB, PRP4K, PXN, RAB11FIP5, RAB5A, RAD1, RANGAP1, REEP3, REV1, RGS17, SEPTIN7, SHH, SKOR2, SLC27A1, SLC2A13, SMARCA4, SNAP25, SNTA1, SPRY2, SSBP1, STRA8, STX17, SULF2, SYNCRIP, TENM2, TNIP1, TNR, TOLLIP, TP53INP1, TRIM72, VPS33A, ZNF385C

Column: NIHMS1554664-supplement-Sup_DataSet_4.xlsx-GO_BD_FB-Unnamed_67
Genes (97): ABCD2, ABCG8, ACTR1A, AHSA1, ALG10B, ANKRD2, AP3S1, APOBEC3A, ARHGAP20, ARRDC4, ASS1, ATP5F1C, BLM, BPHL, CABP1, CAMKK2, CAT, CAV3, CDH24, CDH5, CHMP4B, CNOT6, COL27A1, COMT, COXFA4, CPPED1, CRK, DKK1, DYNLT1, EDNRA, EGLN1, EGR1, EPHB2, GPER1, GRIN1, HIP1, HMBOX1, HOPX, HUS1, IFT81, IHH, IK, INPP5K, JUND, KDM3B, KLC4, KLF15, LAMTOR3, LOXL2, LTBR, LY6E, MAEA, MAPK14, MTPN, NANOS2, NDC80, NEK2, NKX6-1, NOLC1, OAZ3, OR10H2, OR5K2, ORC4, PDPK1, PGAM5, PHF12, PHIP, PLPPR2, PLXNA4, PPA2, PPP2R2A, PRR5L, PSD2, PTGES, RAB11FIP5, RAD50, RBP4, RNF7, RPA3, RUNDC3A, RYR1, S100A8, SCAMP5, SLAIN2, SLC35G1, SLC7A8, STMN1, SUPT6H, SYT11, TEC, TJAP1, TLR2, TMED10, TNNC2, TP53AIP1, TUBGCP3, XRCC5

Column: NIHMS1554664-supplement-Sup_DataSet_4.xlsx-GO_BD_FB-Unnamed_68
Genes (95): ABCA12, ABTB1, ADAMTS9, AKR1D1, ALPL, AP4M1, APOA1, APOBEC3F, APOBR, ARRB1, ATP6V1G1, BMPR2, BRIX1, CACNB2, CCDC62, CDC14B, CDCA5, CEACAM1, CNIH2, CTSC, DHX15, EGR1, EIF5, FBXL4, FRK, GAD1, GALR2, GCDH, GJA1, GNRH1, GOLT1B, GRB2, GREM1, GRIN1, GRM8, HES5, HNF4G, HSPB1, HTT, IL11, IQGAP1, KPNA1, KRAS, LEP, LIAS, LMBRD1, MANBA, MAPK7, MGARP, MYO15A, MYO1G, MYOM1, NCAPG2, NOTCH2, NUP210L, NUSAP1, OGDHL, OR5H15, OR5T3, OXTR, PBLD, PDX1, PML, POLD2, PPP1R9A, PPP3CA, PPWD1, PREB, PRKAA1, PRKCB, PTGIS, PTH, PYCARD, RAB30, RGS8, RGS9, RNASEL, RPS27A, RPTOR, SBDS, SCFD1, SEC24B, SHANK3, SNX25, SP3, STAG1, SYT4, TCP11, TERF1, TLX3, TPTE2, UBE2B, VAPA, XPA, YTHDF2

Column: NIHMS1554664-supplement-Sup_DataSet_4.xlsx-GO_BD_FB-Unnamed_69
Genes (90): ADCYAP1, ADIPOQ, ALPG, ANKRD1, BLK, BMP6, C1QTNF12, CACNA1B, CADM1, CAMSAP2, CAPRIN2, CCL8, CDC73, CLTB, CNBD2, CNOT7, COPB1, CORO1A, CTNNB1, CTSH, DCLRE1B, DGAT1, DHX9, DLGAP5, DNAH8, DOC2A, DPYSL2, EBPL, EIF2AK4, EIF3B, FGD4, GAS6, GSK3B, GTPBP4, HAUS2, HNRNPK, HPS3, KIF13A, KIFC3, LARGE1, LATS1, MEIS2, MLH3, MRM2, MTMR4, MYC, MYH7, NCAPD3, NCAPH, NDEL1, NDUFS3, NFE2L2, NOP56, NRXN1, OR10H5, OR5H14, OSBPL10, PATL1, PCK1, PGM1, PIK3C2B, PIK3R2, PPARGC1A, PRP4K, RBM26, REG3G, RMDN3, RNF125, SCAMP2, SCNN1G, SF3B6, SH3GL3, SHH, SLC11A2, SLC25A27, SNX15, SORD, SOX18, SPTBN5, STAC3, STAT3, TMEM14A, TRIM46, TRPM2, TTK, USP4, VAV3, WNT5A, XRN1, ZP3

Column: NIHMS1554664-supplement-Sup_DataSet_4.xlsx-GO_BD_FB-Unnamed_70
Genes (91): ADGRB3, AP1M2, ARRB2, ATM, ATP10D, ATP5PD, BCL2L10, BMAL1, BNIP2, BOLL, BRCA2, BSN, CCNT1, CDH11, CDYL, CEP85L, CHP1, CHPF, CHRNA9, CLK4, COTL1, CPEB2, CTNNA3, DAB2IP, DAPK3, DDX25, DNMT3A, DUSP1, DYNC2I1, ECT2, EGR2, ERBIN, FAM20A, FASTKD5, FOLR2, GPAT2, GRIN2A, HCN3, HNRNPC, HSPD1, IRS2, ITFG2, KIF2B, KL, LARP4B, LRPPRC, MAPRE1, NCOA2, NR1H2, NRP2, NUSAP1, OR14A2, OSBP, PID1, PIK3CG, PSEN1, PTGS1, PTK2, RAB1A, RABGEF1, RBPJ, RC3H1, RIOK3, RNF19B, RPL24, RRP7A, SCG3, SEC24C, SF3B1, SLC26A6, SLC45A2, SMG7, SMURF2, SNX27, SOCS3, SOX17, SOX9, SSH2, STIMATE-MUSTN1, STN1, STX11, STX1B, TAOK2, TEKT3, TMEM170A, TOP1, TRERF1, TUT4, WNT3A, XPO1, ZSCAN21

Column: NIHMS1554664-supplement-Sup_DataSet_4.xlsx-GO_BD_FB-Unnamed_71
Genes (90): ACOD1, ADA, AGMO, AGT, AJAP1, ARRB1, ATP5F1E, ATP6V0A2, AUNIP, CBARP, CCT5, CDH13, CDH2, CDYL, CEBPA, CHMP4B, CHRNA7, CHRND, CLN3, CNR1, CST11, CTNNB1, DOP1B, DPEP2, DYSF, ELF5, ERBB2, ERI3, EZR, FBXO2, FZD7, G6PC3, GPLD1, GRIA1, GSDMD, HADHB, HELLS, HPS6, HSP90AA1, HSPD1, IGF2BP3, IK, IL19, IL1B, ILF3, IMPA1, ING1, INSIG2, IVNS1ABP, KCNJ11, KCNJ4, LDLR, LRPPRC, MCFD2, MET, MGARP, MSX2, MUSTN1, NDEL1, NEURL1, NR0B2, OR5M10, PDE4B, PDE4D, PIBF1, PITPNM1, PLK1, PML, PPARA, PTPRO, RAD50, RBPJ, RBPJL, RFWD3, RPS15, SIK2, SIRT1, SLC10A4, SLC4A10, SLC5A10, SLC6A2, SMC3, TBC1D9, TFG, TNIP1, TRIM54, TRIM71, USO1, VTN, ZPR1

Column: NIHMS1554664-supplement-Sup_DataSet_4.xlsx-GO_BD_FB-Unnamed_72
Genes (88): ABL1, ACKR3, AP1G1, APOE, APPL1, ARF3, ATP6V0C, BCAS2, BCL2, CASC3, CDC20, CHD1, CNIH4, CORO2B, CPEB1, CSNK1A1, CTR9, CYLD, CYP3A5, DEK, DENND5B, DERL3, DIPK2A, ECI2, EVI5L, FASTKD4, FLNB, GK2, GPR156, GRM1, IL2, KANSL1, KIF21A, KIFC3, KIT, KLF2, KLF4, MAPK3, MASTL, MERTK, MFHAS1, MYL6, NECTIN2, NEK7, NLRP12, NR3C1, NT5C3B, NUP98, OR5M1, PDGFRB, PDLIM7, PDPK1, PLA2G1B, PMAIP1, POR, PPARG, PPP1R8, PPP3CA, PSCA, PTF1A, PTK2, PTPRC, RAB5A, RBPJ, RECQL5, REEP4, RELN, RETN, RGS14, RNF185, SF3B1, SIRT5, SLC10A6, SNX25, STAC3, STAT1, STX6, SYT10, TBR1, TP53, TRIM32, TRIM54, TRPC6, TSKS, TUBGCP6, VAPA, VNN1, WNT9B

Column: NIHMS1554664-supplement-Sup_DataSet_4.xlsx-GO_BD_FB-Unnamed_73
Genes (88): AKT1, ANO7, APOE, APOL2, BABAM2, BCAS3, BCL10, BRAF, CENPB, CEP70, CHMP2B, COPG1, CRHBP, CSNK1A1, CTSC, DCLRE1B, EPO, FCER1G, FOLR1, GAS2L3, GJA1, GJA4, GOLGA4, GPI, GRIA1, GRK7, GRM7, HIP1R, HLX, HOMER2, HTT, IGFBP4, IL33R, IRS2, KCNS3, KIF14, KIF21A, KLB, KNSTRN, LY6D, MAPK1, MIEN1, MRPS7, MTOR, MYRIP, NR4A3, NRAP, OR11H4, OR5M11, OSM, PATL2, PDS5A, PKP1, PNPT1, PPDPFL, PRKAG2, PRPF40B, PRUNE1, RAB35, RAB5A, RAN, RBM4, RELA, RPF1, RPS6KB1, SLC22A4, SPINK2, STAT3, STK24, SYNJ1, TDRD9, TEX14, TGFBRAP1, TIRAP, TLR2, TMBIM6, TNFAIP1, TRIM23, TRIM8, TTF2, VAMP1, WHRN, XCL2, YAP1, ZEB2, ZNF354A, ZNF830, ZP2

Column: NIHMS1554664-supplement-Sup_DataSet_4.xlsx-GO_BD_FB-Unnamed_74
Genes (88): AGAP2, APOA4, APOBEC3G, BCL2, BCL2A1, BRINP3, BST2, CALM3, CATSPER4, CCDC136, CCL25, CCT8, CFL1, CHMP5, CLN6, COPB2, CPSF3, CPT1B, CSNK1D, CTNND1, DAPK1, DPH1, DTL, DUSP11, ENPP1, ESRRA, FABP12, FASTKD1, FBXW7, FKBP1B, FOS, GAS2L3, HDAC1, HJV, HMOX1, HSPD1, IL17F, ISG20, KATNB1, KCND3, KIT, LRIF1, MAGOHB, MAMSTR, MAPKAPK3, MIA2, NCAPH, NIBAN2, NKX2-2, NPEPPS, NPRL2, OLFM4, OR10H4, OR8G5, PACSIN2, PCNA, PFKL, PIP5K1A, PIP5K1B, PLCG2, PPIE, PRDX5, PRKAR2A, PRPF3, PSD2, RTF1, SGO1, SIX2, SLC45A3, SMC4, SORBS1, STAC2, STAR, STRA6, TBC1D4, TBC1D5, TBCD, TGFB1, TMEM108, TRIM35, TULP1, UBC, UBE2B, UBXN2A, VPS18, ZDHHC5, ZFAND2B, ZNHIT6

Column: NIHMS1554664-supplement-Sup_DataSet_4.xlsx-GO_BD_FB-Unnamed_75
Genes (86): ACP1, ADAMTS20, ADCY3, ADGRB1, ANK3, AP3B1, APOBEC3D, ARC, ARSA, ATOH1, ATP2A2, ATP6V1E2, BANF1, BLOC1S6, BMPR2, CBX3, CDK7, CHI3L1, CHMP2A, DAG1, DYM, ECRG4, FABP9, FCF1, FGF8, FGFR4, GFRA2, GIP, GNAI2, GNB4, GRIN1, GSTP1, HMOX1, HNRNPD, IMPDH1, IQSEC1, IVD, KIFC3, LDLR, LOXL1, LRP8, LY96, MARCHF1, MND1, MYO3A, NECTIN4, NLRP14, PARP1, PHOSPHO2, PIGC, PLIN5, PRPF3, PSMD4, PTBP2, RASAL1, RHOT2, RIPK2, RITA1, RYR1, SEPSECS, SF3B1, SIK1, SIX2, SLC22A9, SNX3, SP3, SPPL2C, SPTBN2, SRSF9, STRA6, SYTL2, TBXT, TET1, THRA, TNN, TP53, TRIM46, TRIM62, TSLP, TTBK1, TUBGCP2, UBFD1, ZAP70, ZNF451, ZPR1, ZW10

Column: NIHMS1554664-supplement-Sup_DataSet_4.xlsx-GO_BD_FB-Unnamed_76
Genes (86): ABLIM1, ACTR2, AKT1, AMACR, ANO4, APOE, AQP3, ARNT2, ASH1L, ATP8B3, ATR, AURKA, BBS1, BRCA2, C12orf76, CAV3, CDC25C, CEP85, CHD5, CLU, CNOT6L, CTDNEP1, CTDSPL, DBNL, DDX25, DGKI, DYNLT1, EHD4, FCER2, FGD2, FGF2, GOLPH3, GOLPH3L, GPX1, GRIN3A, HK2, HNRNPA2B1, HTR2B, HTR3C, IFT57, INS, IRAK2, KIF18A, LYN, MAP1LC3B, MEX3A, MSTN, MTMR4, NCALD, NDUFA10, NSUN4, NUP98, OLIG3, PDGFB, PIK3AP1, PIP5K1A, PKP4, PMAIP1, RAB10, RAB3B, RANGAP1, RARRES2, RBM24, RCL1, RERG, RFC4, RHBDD1, SLC30A3, SMARCA4, SMARCC1, STK16, STK39, STXBP5L, SYF2, SYTL3, TIRAP, TNFRSF8, TRIM23, TRIM28, TRPV1, UBQLN4, USO1, VANGL1, VTI1A, WASF1, ZDHHC17

Column: NIHMS1554664-supplement-Sup_DataSet_4.xlsx-GO_BD_FB-Unnamed_77
Genes (85): ABCA5, ACAP2, ACTR1B, AKT1, ALOX12, ANKLE2, ANP32A, AP3S1, APOC1, APOC2, ARHGAP26, ATAD1, ATG4D, ATP8B2, CALM1, CATSPER1, CCT2, CD59, CHMP4C, CHRNA1, COBL, COLEC12, CUL4A, DCTN2, DECR2, DPM2, DRC4, EFNA1, EGR2, EIF4G2, ETS1, EXOSC8, FCGR1A, GJB2, GLI1, GNRH1, GRM3, GSTZ1, GSX2, HTR1A, IL18, KATNB1, LATS1, LSM14A, MCL1, MYO9B, NBAS, NPPA, OASL, PASK, PIK3R1, PKLR, POMT1, PPP1R8, PPP1R9A, PSMA2, PTBP2, PTPRG, QKI, RELA, RNF11, SETD3, SHFL, SLC18A3, SLC2A6, SLC2A8, SMOC2, SNX17, SOX15, SPATA2, SPG7, SQSTM1, SRSF4, STAC, SYDE1, TAF1L, TJP1, TMEM59, TOP3A, TPX2, TRIM9, VAMP1, WDPCP, WLS, ZWINT

Column: NIHMS1554664-supplement-Sup_DataSet_4.xlsx-GO_BD_FB-Unnamed_78
Genes (82): AAK1, ACLY, ANXA1, AP2A1, APEX1, APOA2, ARRB1, ASH2L, BANK1, CACNA1B, CACTIN, CCDC88A, CDC37L1, CDK2, CDK2AP1, CELF3, CENPK, CHGA, COX8A, CTH, DCAF4, DDX6, ECT2, EIF3E, EIF4A3, EIF4ENIF1, ERO1A, ESRRA, FASTKD2, FCN1, FGF19, FGF5, FSCN3, GAB1, GALM, GREM1, GTF2H2, HAUS8, HOXC10, HSD11B2, HTR1F, ITGB2, ITGB6, KIAA0319, KIF2B, KIFC3, LAMTOR2, LRWD1, MMUT, MTRFR, NCEH1, NOS1AP, NSFL1C, PARN, PHLDB2, PI4KB, PLCG1, PPP3CA, PRP4K, RAB20, RABGAP1L, RASA1, RBCK1, RET, RPS27A, S100PBP, SHISA9, SPECC1L, SS18, SUN1, SURF4, SV2A, TBX1, TEX101, TGOLN2, TH, TOP2A, TRAK1, UMOD, UTP20, VEGFA, WDR73

Column: NIHMS1554664-supplement-Sup_DataSet_4.xlsx-GO_BD_FB-Unnamed_79
Genes (81): ABCG1, ACSS2, ACTR3C, AP3M1, AP3S1, APAF1, APP, BIRC5, CAPRIN2, CCDC88A, CKS2, CTNNB1, DGKQ, DHRS2, DNAJB1, DRC4, EGFR, EPHA4, FAAP20, FARP1, FGD2, FGF1, FGF2, GFRA4, GP2, GPHRA, GSTM2, HAX1, HJURP, HTR1D, IK, KCNG2, LIMD1, MAP3K7, MAPK11, MIA3, MMP9, MTERF4, MYH9, NCOA2, NDRG1, NICN1, NOP53, NOS1AP, NPAS4, NPRL2, PARD3, PASK, PPARGC1A, PSMD3, PSPH, PTPRJ, RABGEF1, RACGAP1, RB1, RBM25, RFC5, RNF6, S100A1, SCAMP1, SCARB2, SFPQ, SHANK3, SLC45A1, SMAD4, SOX2, SPNS2, SREBF2, STARD3, SUMO3, SYT16, TMEM9, TOB1, TRIM21, TRIM28, TSSK6, TUBG1, USP6NL, WNT10B, YWHAZ, ZNF385A

Column: NIHMS1554664-supplement-Sup_DataSet_4.xlsx-GO_BD_FB-Unnamed_80
Genes (80): AGL, AKT1, ANKRD1, AP1G2, ARB2A, BCAS2, BMP7, C1QTNF2, CARD8, CD14, CHEK1, CHRM4, CHTF8, CIP2A, CNOT2, CORO2A, CPNE3, CRH, CRHBP, CYP17A1, DAAM1, DNAJB9, DNMT1, DYNLT1, ECE1, EEF1D, EPM2AIP1, ERRFI1, FABP1, FASLG, FCRL3, FRRS1L, GRAP, GRIA1, HIKESHI, HRG, HRH3, HSF1, ING4, KIF2B, KLHDC3, KPNB1, LRFN3, MAPK12, MAPK13, MCCC2, METTL21C, NDEL1, NHLH2, NR0B2, NRDE2, OTOP3, PCLO, PEA15, PIK3C2G, PLEKHB2, PLPP5, PPP2R3C, PRDM16, PSMD14, RC3H1, RPS27A, SGSM2, SHANK2, SOX1, SPATA6, SRSF6, ST3GAL4, STIMATE, TAOK2, TGFB1I1, TRIM5, TXNDC9, USO1, VPS33B, VPS4A, WBP2NL, WRNIP1, ZNF35, ZRANB3

Column: NIHMS1554664-supplement-Sup_DataSet_4.xlsx-GO_BD_FB-Unnamed_81
Genes (81): ABRAXAS1, AVP, B4GALT1, CAMK2G, CDH8, CNOT1, CPT1A, CYC1, DCTN4, DHX30, DYNLT1, EGF, EREG, EVI5L, FLOT2, FN1, GABRB1, GAPDH, GHRL, GRIN2A, GRIN2B, H1-7, HAUS4, HERC2, HSD17B7, HYOU1, ICA1L, IGFBP3, IL6, INPP5K, KCTD7, KRT13, KRT76, LDLRAP1, LGALS3BP, LRRC14, MCM9, MTF2, MTMR6, MYL9, MYO1F, MYOCD, NCOR1, NEK5, NEK6, NF2, NTRK2, NTSR1, NUP85, OMG, OR56A1, PARM1, PFN1, PGM5, PI4KA, PKHD1, PLAG1, PLEKHA3, PLSCR2, POLK, PPP1R13L, PPP2CA, PPP2R1A, PRKCI, PRRT2, PTPRK, RER1, SERBP1, SLC1A4, SMNDC1, SNCA, SRSF11, TBX1, TIAM2, TNFAIP3, TSPAN1, USP7, VDAC1, VPS51, VTI1A, WNT5A

Column: NIHMS1554664-supplement-Sup_DataSet_4.xlsx-GO_BD_FB-Unnamed_82
Genes (79): ACADM, ADAMTS7, ALDOC, APOA2, APOA4, ASXL1, BCAS3, BCL11B, BSN, CBFA2T3, CCNB1, CEACAM6, CENPB, CHRM2, CHRNA4, CISD2, DIS3L2, DMRTA2, DRD2, DYNC1I1, EXOSC10, EZR, FCER1G, FERMT1, FGF7, FOXO1, GFI1, GSTM3, HCK, HES1, HPN, IMPACT, KIF2C, KPTN, LRRK2, MARK1, MCM3, MDH2, MIS12, MRPL35, MRPS7, MTOR, NFE2L2, OXTR, PIWIL1, PLIN3, PMS2, POU3F2, PPARG, PPWD1, PTPRJ, PTPRK, RAB11B, RAB3GAP1, RAN, RASA2, RBM24, RFT1, RGS20, RPS27A, SCN10A, SEC24B, SFMBT1, SHANK3, SIRAL1, SLC2A2, SLC6A4, SUMO2, SYCE1, SYTL1, TEK, TLR9, TRIM32, TRIM55, VMA12, VPS4A, VTI1A, WBP4, YEATS2

Column: NIHMS1554664-supplement-Sup_DataSet_4.xlsx-GO_BD_FB-Unnamed_83
Genes (74): ADAM30, ADCYAP1, ALMS1, APCS, ATP6V0A2, ATP6V0D1, ATRIP, BLM, CASQ1, CDC42EP2, CLTC, COPG2, DAP3, DEFB1, ESYT2, FANCD2, FGF6, FTL, GMNN, GRIA1, GRIN2B, HCN1, HNRNPA2B1, INCENP, IRAG2, ITGB1, KATNBL1, MACF1, MAPKAPK2, METTL14, MIXL1, MTCL2, MYOM1, NEK6, NFKB1, NIPSNAP2, OR6T1, OXT, PIGK, PMEL, PPBP, PPP1R9B, PRKAA1, PRND, PRPF3, PRUNE1, PTCH1, PTK2, PTK2B, PTPRO, QKI, RARG, RYR1, SLA, SLC2A4, SLC51A, SNRPB, SOS1, SPON2, STK11, SYCP1, SYT14, TANK, TEKT2, THY1, TNKS, TRAPPC8, TRIR, UBC, UBE4B, USP4, XPC, XRCC3, ZC3HAV1

Column: NIHMS1554664-supplement-Sup_DataSet_4.xlsx-GO_BD_FB-Unnamed_84
Genes (76): ACAD10, ACRV1, ACTA1, ADAM8, AGO3, ALDOA, ATP6V0C, ATR, BLOC1S4, CAV2, CDH12, CST3, CTSC, CTSS, DMGDH, DST, DYNLL1, EPPIN, ERG28, ERRFI1, EXOSC9, FLT3, GNA14, H3-3B, HOOK2, IL1RN, JPH3, KDM4B, KLF15, LEP, LRP8, MAPK13, METTL14, MRPS27, MTOR, MYH1, MYL12A, MYRIP, MYT1L, NLRX1, ONECUT2, OR5T1, PARP1, PBX1, PI4K2A, PIGM, PRNP, PRRT2, PSRC1, PTPRK, RAD50, RGS18, RNF6, RSAD2, RUSC1, S100A8, SCYL1, SELENOS, SF3B6, SGK1, SMU1, SNAPIN, SPTAN1, STARD4, SUN1, TNFSF11, TRAPPC10, TRARG1, TUBGCP3, UBC, VAMP8, VCP, VIP, WEE2, WRAP73, YKT6

Column: NIHMS1554664-supplement-Sup_DataSet_4.xlsx-GO_BD_FB-Unnamed_85
Genes (76): ABCD4, ABITRAM, ABRAXAS2, AGO2, ARC, ASAP2, ATP4B, ATP6V0A2, ATP9B, BMAL1, CAV1, CCT8, CKAP2, CNIH3, CNOT6, DAB2IP, DDX39A, DGKI, DGLUCY, DLAT, DLL1, EFHC1, EIF4H, EPHA1, FEZF1, FLT1, FZD4, GNAQ, HMGCS2, HS1BP3, HSPA2, HSPA8, HTR2A, IL6R, KDM6B, LYZ, MAP1LC3A, MITF, MYBL1, MYH15, MYH3, NEGR1, NRGN, OASL, OR5T2, PDK1, PI4KB, POT1, PPARD, PPP2CA, PPP2R5E, QTRT2, RACGAP1, RCBTB2, RGS4, S100A9, SBDS, SCGB1A1, SF3B1, SH2B1, SMC5, SNAP47, SPMIP6, SSX2IP, STX5, TERT, TGFB3, TLR3, TMED10, TNFRSF10B, TRIM24, UBA3, UBXN2B, USF1, WHAMM, ZNF804A

Column: NIHMS1554664-supplement-Sup_DataSet_4.xlsx-GO_BD_FB-Unnamed_86
Genes (74): ABL1, ACSL1, ALDOA, APOA1, APOE, ATP6V0C, BCL6, BLOC1S5, BRD7, CCAR2, CCL21, CCZ1, CDC20, CLASP2, CMTM6, CNST, COMMD9, CPEB4, CTC1, DDAH1, FABP5, FOXO1, GLIPR1L1, GOT1, HNF1A, INTS6, KCNB1, KCND3, KCNK18, KGD4, KLHL2, KNSTRN, LMTK2, MAPK14, MAPKAPK2, MBD2, MCPH1, MEGF10, MMP14, MTF1, NDFIP2, NEK6, NOD1, ODF2, OR56A4, OTUD4, PDLIM1, PIP5K1A, PRKACG, RABGAP1L, RAP2A, RNF122, RRP36, SKIL, SLC24A2, SLC27A4, SOX18, SPIRE2, SRPK2, STK24, STYXL1, SYT2, SYT9, TIA1, TIAM1, TIRAP, TRIM16, TRIM25, TUBGCP6, UBASH3B, UCN2, WDR35, WDR83, YES1

Column: NIHMS1554664-supplement-Sup_DataSet_4.xlsx-GO_BD_FB-Unnamed_87
Genes (73): ABCA3, ATP2A2, AURKB, BIN3, BLOC1S3, CADM3, CATSPER4, CCDC88A, CCNB1, CDK5RAP2, CLK2, CLTA, CNOT1, CORO1A, CYP27A1, DCAF1, DHX9, DIXDC1, ELOC, F2RL1, G6PC2, GJA1, GPHN, GRIN2A, IFT46, INAVA, IRS2, JAM3, KIF15, KIT, LIF, LSM4, MAP1B, MAPK3, MAPKAP1, MDFIC, NGDN, ODF2, OLIG2, PANX1, PAX5, PELI2, PEX7, PFN1, PIERCE1, PPP1R9A, PPP4R1, PRDM14, RAB3GAP2, RAB5A, RASA2, RASSF7, RBM25, RGCC, RNF169, SFRP5, SNAP23, SNRPB, SORCS3, SRMS, SRSF4, STIMATE, TBCK, TMEM184A, TNFRSF10C, TNFSF10, TRIM14, TRIM63, TSC1, UBC, VWF, XRN1, YWHAZ

Column: NIHMS1554664-supplement-Sup_DataSet_4.xlsx-GO_BD_FB-Unnamed_88
Genes (72): ACER2, ACTL6A, ARL1, ATP9B, AZI2, BAG5, BCL2L11, BLOC1S2, BRSK1, CAMSAP2, CAND1, CDYL2, CNIH2, CORO1A, CORO1C, CRH, DENND1A, DNAJA3, DST, DYNC1I1, EGFR, FMN2, FXR1, GOLGA1, GTF3C5, HBEGF, HIPK1, LDLRAP1, LLGL1, LPL, LRP1, LRRC59, MAPK15, MARCHF8, MFSD2A, MIS18BP1, MSX2, MYLK3, NOCT, NOTCH1, NPTN, NUMA1, NUP93, OPTN, OR10J5, ORC2, PDK1, PIWIL1, PPAN, PRKCG, PSPC1, PTPRN2, PYURF, RANBP1, RIGI, RIN1, RNASEL, RNF138, SFPQ, SGO1, SLC28A3, SNRPB2, SORL1, SOX18, STXBP4, SV2A, TBC1D21, TIAM1, TLR3, TRPV1, UNC13D, USP6NL

Column: NIHMS1554664-supplement-Sup_DataSet_4.xlsx-GO_BD_FB-Unnamed_89
Genes (72): AAR2, ACVR2A, ADA2, ADIPOQ, ANKRD1, APAF1, ARAP3, ATP13A2, BACH1, CEBPA, CETN3, CHRM5, CNIH2, CORO2B, CRY2, DCLRE1B, DCTN5, DGKI, DHX9, DNAJB2, DOC2A, EIF1B, EPB41, FCGR1A, FDX1, FGF1, GATA4, GOLGA2, HMGA2, HNRNPR, HSP90B1, IL17RC, INAVA, IVNS1ABP, KDR, KLHL26, LY6H, MAPKBP1, MGME1, MRPL44, MYO1C, MYO5A, NBAS, NECAB2, ORC4, PIK3R1, PIP4P2, PLA2G3, PRELID1, PRKCB, PTH, PTPN6, PTPRA, RAB1B, RNF38, RPL26, SLC12A4, SLC6A1, SMC3, SNX20, TCF7L2, TEP1, TJP1, TNFRSF11A, TOMM70, TPPP3, TRIML2, TRPV4, TUBGCP2, UNC5CL, WDR81, YWHAE

Column: NIHMS1554664-supplement-Sup_DataSet_4.xlsx-GO_BD_FB-Unnamed_90
Genes (72): ABCC10, ADAM29, AGO3, AGRP, ARPC3, ATP5MC3, BCAS2, CACYBP, CALM3, CCDC92, CD300A, CDK9, CLASP2, CLIP1, COG7, CPEB1, CRISP3, CYP19A1, DERL1, DHX30, EIF2AK4, EIF4G1, FOXF1, FOXO1, FRK, GIPC1, GPHA2, GRHL3, GRIN2B, HTR3E, IL1B, ING5, INPP5E, KIT, LSM1, MAP2K1, MRPS9, NCAPH, NPPA, PDGFRB, PFKM, PFN1, PINK1, RAB4B, RACGAP1, RALY, RBM46, RPL34, SEC24D, SH3RF2, SKA1, SKIL, SLC30A4, SMU1, SNX19, SPACA4, SPAG8, SPNS1, SRC, SUN2, SZT2, TBX1, TJP1, TSPAN2, TUBG1, TUBGCP4, UCN, USP1, VAX1, VTI1A, XCL1, YIF1B
